Gene lists read by software from the paper's tables and supplementary files (Rummagene). Names were converted to human gene symbols, whatever the organism studied; row order is not kept.

Genes (17): PLAT, IQGAP2, IL1B, SPX, IGFBP6, ICAM3, CXCL2, MMP9, FGF7, TUBGCP2, SCAMP4, CST4, EGFR, CCL20, BMP2, CCL7, MMP1
Column: mmc1.pdf-0-ACVR1B

Genes (17): ITGA2, SELPLG, PLAU, CCL24, IGFBP7, CTNNB1, MMP10, EREG, IL2, NAP1L4, CCL8, VEGFA, CXCL3, GDF15, TIMP2, BMP6, IGF1
Column: mmc1.pdf-0-ANG

Genes (17): CCL26, IL10, PLAUR, GEM, TNF, MMP12, CD55, IGFBP1, NRG1, C3, CTSB, CXCL8, VEGFC, ESM1, IL32, SEMA3F, ITPKA
Column: mmc1.pdf-0-ANGPT1

Genes (17): CCL3, PAPPA, CD9, CCL1, ETS2, PTBP1, VGF, IL6, CXCR2, IL13, TNFRSF10C, CXCL1, SERPINB4, IGFBP2, JUN, MMP13, GMFG
Column: mmc1.pdf-0-ANGPTL4

Genes (17): CSF1, PECAM1, SERPINE1, IGFBP3, MMP14, CCL3L1, FAS, CCL13, DKK1, TNFRSF11B, PTGER2, KITLG, WNT16, CXCL10, IL15, HGF, IL6ST
Column: mmc1.pdf-0-AREG

Genes (17): WNT2, IL7, CSF2, IL18, HMGB1, PTGES, TNFRSF1A, EDN1, PGF, CXCL12, IGFBP4, CCL16, CCL4, FGF1, SERPINE2, LCP1, MMP2
Column: mmc1.pdf-0-AXL

Genes (16): ICAM1, CXCL16, IL1A, INHA, PIGF, TNFRSF1B, CCL2, MIF, IGFBP5, CSF2RB, FGF2, MMP3, EGF, CCL5, RPS6KA5, SPP1
Column: mmc1.pdf-0-BEX3

Genes (18): GOLM2, CCDC80, CALD1, ATN1, CD276, AHCYL1, CDH11, CEBPD, AZI2, AOPEP, ARL2BP, AKT3, APP, ANKRD10, BEX3, BOC, ADAMTS12, C1orf122
Column: mmc1.pdf-1-AAMDC

Genes (18): ATOX1, ALDH1A1, ARL3, CERCAM, AP2M1, C1QTNF3, ANO6, CAV1, ADAMTS2, CCDC85B, CALR, AHNAK, CDIPT, BGN, CD302, ARF4, BACE1, BORCS7
Column: mmc1.pdf-1-ABCA1

Genes (18): C12orf57, CD151, CDC42BPA, ATL3, AXL, ANKH, AGTRAP, ARL2, BNC2, CARHSP1, ACTN1, C5orf15, ANXA6, APOL1, AKR7A2, CBX5, CEBPB, BDH2
Column: mmc1.pdf-1-A2M

Genes (18): ADD1, ALDH1A3, CAV2, CD63, CALU, ARMCX3, AIDA, C1R, ATP5PF, CCDC90B, BHLHE41, AP2S1, BRI3, ARHGAP1, CDK14, CETN2, ANTXR1, BAD
Column: mmc1.pdf-1-ABI2

Genes (18): CAVIN1, BICC1, AP3S1, BSG, ALKBH7, CAMK2D, CD81, ANTXR2, AK1, BAG3, CDK2AP1, CFAP36, C1S, ASAP1, ARHGAP21, ATP6AP2, CCN1, ADH5
Column: mmc1.pdf-1-ACTA2

Genes (18): CDK4, BMP1, ANAPC11, CAMLG, ANXA2, CCN2, BST2, ATP6V0E1, CAVIN3, AKAP12, APBB2, CD9, BANF1, ADI1, C3, ARID5B, ASPH, CFAP97
Column: mmc1.pdf-1-ACTB

Genes (18): AEBP1, CBX1, BASP1, ATRAID, APOD, BMPR2, CAPZB, ARLN, CCPG1, AKR1A1, CDKN1C, ASPN, ARL1, CFH, ANXA5, C11orf96, ANGPTL2, CD99
Column: mmc1.pdf-1-ACTG1

Genes (42): GPC1, LAPTM4A, FARP1, FKBP10, ITGB1, CPQ, GLG1, LSAMP, FNBP1L, IGFL2, EMP2, DPYSL2, DIO2, CTSO, MAGED1, COPB2, FRMD6, LMAN1, CYB5R3, ETV1, KLF10, EID1, IFT20, HEG1, FERMT2, ISCU, GABARAPL2, IAH1, KDELR2, DAP, EDNRA, GTF2H5, CLMP, COL6A2, JAM3, CST3, GNG12, COL10A1, GASK1B, HSP90B1, DYNC1I2, COL1A2
Column: mmc1.pdf-2-CHD9

Genes (42): IKBIP, CTDSP2, ISG15, GOLGA2, ENAH, HSPA1A, GPX8, FRZB, CREB3L2, CLU, LATS2, EEA1, ID3, FNDC1, CTTN, KDELR3, GADD45A, COL3A1, EVA1B, KLF9, FAT1, COL6A3, MAGED2, COPS8, JOSD2, EIF4G3, DCN, LTBP1, FGF7, LMCD1, GXYLT2, DKK3, HES1, GLI3, IGF1R, GDI2, CYBRD1, FKBP14, DYNC1LI2, COL11A1, DPYSL3, ITGB1BP1
Column: mmc1.pdf-2-CHID1

Genes (42): FAP, GNG11, LAMC1, EDIL3, HTRA3, COL6A1, DAD1, EHD2, LIMA1, HSBP1, KDELR1, DESI2, DUT, GSTP1, ESD, KIFAP3, HEBP1, CLIC4, COMT, INHBA, GPAA1, CNPY2, ITPRIPL2, FN1, CYB5A, GAS6, IFITM3, COL1A1, GJB2, FBXO32, DOCK1, ITGAV, EMP1, CTSK, FIS1, LY6E, CSRP1, LRP1, FOXO3, IGFBP7, GABARAP, CPE
Column: mmc1.pdf-2-CFI

Genes (41): DYNLL1, HSPA1B, ENG, COPS9, FNDC3B, DSE, COL8A1, ELN, CRIM1, GADD45B, CTDSPL, FGFR1, CMTM3, FKBP7, GLIS2, DCTN2, IGFBP3, ITGB5, JUN, LEPROT, LTBP2, FAM114A1, LAMA2, COL4A1, CUEDC2, FBLN1, GOLGA3, ISLR, LMO4, CYP1B1, KDM5B, EEF2, GREM1, IER2, GEM, COL12A1, H2AJ, HMCN1, DLC1, FSTL1, IL1R1
Column: mmc1.pdf-2-CHPF

Genes (41): MAN1A1, IFI27, FOS, LAMA4, EFEMP1, CTHRC1, DCTN3, LGALS1, GGT5, HNMT, KDSR, ISOC2, LOX, GOLIM4, CYTH3, HACD3, FKBP9, CUTA, FHL2, ELOB, IGFBP4, CNIH1, GALNT1, COL4A2, GLT8D1, ITGBL1, DST, LTBP3, DMAC1, GRHPR, EPB41L2, ECM1, CRISPLD2, FAM162A, FBLN2, COL8A2, HSPB1, COL14A1, IL6ST, COPZ2, KANK2
Column: mmc1.pdf-2-CISD1

Genes (42): GSN, DDAH2, FUNDC2, ZBED11, GOLM1, GINM1, ILK, KIAA1217, CNN2, FOSB, ITM2B, DNAJB4, COL5A1, COL16A1, CZIB, LGALS3BP, HSPG2, HOOK3, MANF, IGFBP5, FIBIN, FBLN5, EMC2, IFI27L2, ECM2, KCNE4, COLEC12, HCFC1R1, GANAB, LTBP4, CTNNB1, LAMB1, ITGA1, COX7A1, LOXL1, CXCL12, ERCC1, FLNA, CRTAP, EFEMP2, DSTN, GLT8D2
Column: mmc1.pdf-2-CKAP4

Genes (41): LUM, DAB2, CXCL14, EGR1, COL18A1, COX7A2L, GJA1, ITGA11, CNN3, LHFPL6, EDF1, EMILIN1, GSTM3, FILIP1L, IMPDH2, IFI6, FAM3C, HOPX, HDLBP, COMP, HTRA1, DDR2, FZD1, FMOD, MAP1A, FOXO1, DNAJC15, ERLEC1, GAS1, CSGALNACT2, GOPC, GNB4, LAMB2, CTSF, COL5A2, ITM2C, IGFBP6, DTWD1, LPP, KIDINS220, FBN1
Column: mmc1.pdf-2-CLEC11A

Genes (40): RAB34, SFRP4, SDF4, PLXNB2, SHC1, PLOD1, PSMB1, RASSF8, RNASE4, OMD, NFIA, SLC6A6, PTS, PRDX5, MBTPS1, PCDH7, PKD2, PHB2, MOXD1, MICOS10, MYL12B, MFAP4, MXRA5, MYO1E, SEC61B, RWDD1, SELENOS, MRPS21, NUCB1, NDUFC2, P4HB, RRBP1, RCN3, PDIA3, PDPN, NCOR2, NME3, SEPTIN8, NR2F2, PPFIBP1
Column: mmc1.pdf-3-MAP1LC3A

Genes (41): PTTG1IP, MCFD2, SLC38A10, PSMB5, SEC61G, NDUFS4, PRDX6, MITF, NFIB, PALLD, MYL6, MXRA7, MICOS13, PMP22, MSRB2, SGCB, PKIG, RTL8C, MYOF, NUCB2, PPIB, NR4A1, NME4, PCMTD1, NDN, MFAP5, RABAC1, SERF2, RNASEH2C, PHC2, PLOD2, MPLKIP, OS9, S100A13, RBFOX2, RECQL, PEA15, PDIA6, SMAD5, SEC11A, SELENOW
Column: mmc1.pdf-3-MAP4

Genes (40): P4HA1, SEPTIN7, PLXDC2, MFAP2, SFRP2, NME2, PLIN3, PTPN14, SH3PXD2B, MBNL2, RCN2, SEC61A1, PDGFRL, MTR, MYO1D, PDLIM7, RRAS, PGRMC1, RAB31, NDUFB7, MICAL2, MORF4L2, NUAK1, PHPT1, SLC44A1, NFE2L1, MRPL51, NCKAP1, PRDX4, SELENOP, MYL12A, OLFML3, SDC2, RASAL2, PSD3, NR2F1, PBX1, POSTN, RUNX2, RIN2
Column: mmc1.pdf-3-MAP1B

Genes (41): PLPP3, RBMS3, NUCKS1, SERPINE1, PRELP, RAI14, NFIC, MPZL1, RND3, MICU1, NDUFA11, SEMA3C, NNMT, REEP3, PCOLCE, SEC62, NREP, PAM, PHF14, SGCE, PWWP3A, MFGE8, PTEN, SEC13, S100A16, MCRIP1, SLC38A2, NEDD8, MXRA8, PDLIM2, PLAC9, PPIC, MSRB3, PODN, NAA38, MMP11, OST4, SMARCA1, MYL6B, PEAK1, RTN4
Column: mmc1.pdf-3-MAP4K5

Genes (40): MIF, PXDN, OSTC, NFIX, SERPINF1, SEC63, MT1E, SCARB2, SLC39A1, PARK7, SMIM3, SH3BGRL, PDGFC, RUFY3, NRP2, MYL9, MMP14, NUPR1, NENF, SEC23A, MGP, PPP1CC, REXO2, PEBP1, RBP1, SEPTIN10, PLAT, MDK, NDUFA12, RNH1, PDLIM3, PRKG1, PLS3, PHLDA1, NAP1L1, PTGFRN, PODNL1, RAMP1, MYDGF, MRC2
Column: mmc1.pdf-3-MARCKS

Genes (40): SELENOF, MGST3, SEPTIN11, PDLIM4, MINDY2, MED13L, NBDY, PLSCR4, NEXN, RHOBTB3, NFYB, MYLK, NOTCH2, PHLDA3, SLC39A6, PPP2CB, PDGFRA, P3H1, PRRX1, RUNX1, SH3D19, OAF, RAB13, SMOC2, MMP2, PARVA, PLAU, SCPEP1, RBPMS, ROCK2, SEC24D, POLR2F, NTAN1, SERPING1, MRFAP1, MYH10, PGAM1, NDUFA13, RARRES1, PTK7
Column: mmc1.pdf-3-MARVELD1

Genes (38): SERPINH1, SH3PXD2A, SEC31A, OLFML2B, NID1, PRDX2, PGLS, NPTN, PAWR, PDLIM5, PLTP, P3H3, PRSS23, MRPL40, SELENOM, NBL1, RHOC, RPS27L, MYH9, MYO1C, PLEC, PTMS, POLR2L, MORF4L1, SDC1, NTM, MTCH1, PDGFRB, RCN1, MIB1, SEPTIN2, SLC39A7, COXFA4, RAB2A, PHLDB1, RARRES2, NF1, RUNX1T1
Column: mmc1.pdf-3-MATN3

Genes (19): UBE2E2, TSHZ2, VKORC1, SRPX2, CDC50A, TIMM13, TUBB, TCF12, SYNE1, TPBG, TMEM98, WDR83OS, TMED2, VAMP5, SPATS2L, ZFP36L1, SULF1, ZBTB20, TMEM167A
Column: mmc1.pdf-4-SNX3

Genes (19): TCF4, ZC2HC1A, TUBB6, VAT1, UBXN4, TIMM8B, TMED3, TMSB10, VMP1, TPM1, TSPAN4, SPIN1, TAGLN, WLS, SULF2, SSPN, TMEM35B, ZMAT3, TMEM176A
Column: mmc1.pdf-4-SNX9

Genes (19): USP22, TMEM87A, ZFHX4, VIM, TCEAL9, WDR45, TSC22D1, TP53I3, THY1, TMEM158, TMED10, ZBTB16, SPART, SWI5, SRM, TUBA1B, TMEM263, UACA, STMP1
Column: mmc1.pdf-4-SNHG32

Genes (19): WWTR1, SUMO2, TSPAN9, ZCCHC24, TEAD1, VCAN, TMED9, SSR2, TAX1BP3, TNFRSF12A, ZNF106, TMEM204, UGDH, WASF2, TIMP1, TWIST1, TMEM43, TPM2, SPOCK1
Column: mmc1.pdf-4-SORBS3

Genes (19): YAP1, TTC3, TPM4, TMEM109, SPON1, TWSG1, TMEM45A, TMEM230, ZCRB1, TIMP2, TCEAL3, TNFRSF1A, WASL, ZNF428, TGFB1I1, VCL, SSR3, UNC5B, SUMO3
Column: mmc1.pdf-4-SOX4

Genes (19): WBP1L, ZYX, YBX3, ZEB1, SURF4, SPON2, THBS1, SKIC3, TXNDC15, DENND2B, TNS1, TMEM248, TMEM119, TCEAL4, UQCRQ, TRIO, VEGFB, TIMP3, TMEM47
Column: mmc1.pdf-4-SPARC

Genes (18): USO1, TMEM258, VGLL4, WDR13, TRIP11, TJP1, TMEM59, TMEM14C, TNS3, STAT2, TUBA1A, YIF1A, ZFHX3, TCEAL8, THBS2, SVIL, SPRY1, TXNDC5
Column: mmc1.pdf-4-SPARCL1

Genes (15): IKBIP, NNMT, CAV1, EMP1, FNDC1, CTSK, PLPP3, GLIS2, ANXA2, LOX, PDLIM4, COL10A1, CEBPB, HSP90B1, BMP1
Column: mmc1.pdf-5-ACTB

Genes (16): HSPA1A, ENAH, FRMD6, COL6A1, GLT8D2, BSG, LOXL1, CHPF, PDPN, CXCL12, CAV2, APOL1, MMP14, IL1R1, NOTCH2, PMP22
Column: mmc1.pdf-5-ACTG1

Genes (16): CD151, C11orf96, DNAJB4, GOLM1, JUN, MMP2, FBLN1, ARF4, GALNT1, PPP2CB, COL8A2, NR4A1, HSPA1B, MANF, PEA15, CKAP4
Column: mmc1.pdf-5-AKR7A2

Genes (16): MPZL1, OSTC, IFI27, GAS1, DPYSL3, C1QTNF3, PRSS23, MCFD2, ARL2BP, COLEC12, CLIC4, GPC1, KDELR3, CD276, PLAT, FGF7
Column: mmc1.pdf-5-ALDH1A3

Genes (16): CD63, IGFBP3, C3, PTGFRN, PLAU, CLMP, FIBIN, COPS8, MXRA5, ECM1, AXL, KLF10, GEM, GXYLT2, P4HB, MDK
Column: mmc1.pdf-5-ANGPTL2

Genes (16): NBL1, C5orf15, PTS, CMTM3, EFEMP1, FKBP14, PLIN3, MFAP5, GJA1, CTDSP2, BAG3, HEG1, LATS2, IGFBP4, PDGFRL, CD9
Column: mmc1.pdf-5-ANKH

Genes (16): PTTG1IP, PDLIM3, EGR1, NFYB, GJB2, CALU, CTHRC1, FMOD, IGFL2, CDK2AP1, BASP1, HES1, CNN3, PLOD2, LMCD1, MINDY2
Column: mmc1.pdf-5-ANTXR1

Genes (5): TPBG, SRM, TIMP2, ZFP36L1, SERPINE1
Column: mmc1.pdf-6-PXDN

Genes (5): ZYX, SULF1, SERPINH1, TIMP3, TUBB6
Column: mmc1.pdf-6-RAB31

Paper: PMC11742819
